Paper: PMC8548596
Gene lists read by software from the paper's tables and supplementary files (Rummagene). Names were converted to human gene symbols, whatever the organism studied; row order is not kept.

Column: 41598_2021_311_MOESM2_ESM.docx-0-Gene
Caption: LMBRD1 and for the genes of the main methyltransferases (GAMT, GNMT, PEMT) (Supplementary Table **S1**)  Supplementary Information 2
Genes (28): AHCY, AKR1C1, BHMT, BHMT2, CBS, CHDH, CHPT1, CKB, GAMT, GNMT, LMBRD1, MAT2A, MAT2B, MMACHC, MMADHC, MTHFD1, MTHFD1L, MTHFD2, MTHFD2L, MTHFR, MTR, MTRR, PCYT1A, PCYT1B, PCYT2, PEMT, SHMT1, SHMT2
